Source: Rummagene, which extracts columns of genes from supplementary tables. Genes are given as human symbols even where the study used another organism, and not in the table's order.

Genes (6): DENND2B, CD82, MMP11, ST7, SDCBP, CRYBG1
Column: GEPI-46-51-s001.xlsx-Tables-Table
Caption: et al., 2010 (high‐density lipoprotein (HDL), triglycerides (TG) were downloaded from public websites (Table **S1**)  Supporting information  Click here for additional data file

Genes (42): LPL, USP3, KL, PRC1, THADA, MAP2K5, GIPR, NF1, SLC12A8, BCAR1, MLX, SLC22A3, KIF9, HLA-C, HSD17B12, TTLL6, RAI1, IRS2, CENPW, NPC2, PLEKHA1, VEGFA, MAP3K11, MINDY1, TM6SF2, AP3S2, RFT1, ZMIZ1, PNPLA3, FARSA, GNAS, USP44, HNF1A, MC4R, RBM6, ABO, PTGFRN, ACE, ANKRD28, SMARCAD1, AOC1, ANKRD55
Column: GEPI-46-51-s001.xlsx-ST8-Unnamed_11
Caption: et al., 2010 (high‐density lipoprotein (HDL), triglycerides (TG) were downloaded from public websites (Table **S1**)  Supporting information  Click here for additional data file

Paper: PMC8983061
